Paper: PMC11063037
Source: Rummagene, which extracts columns of genes from supplementary tables. Genes are given as human symbols even where the study used another organism, and not in the table's order.

Column: 41419_2024_6686_MOESM2_ESM.xlsx-ST1B-Unnamed_1
Genes (42): ACTN2 ARPC3 BICD2 BRSK1 CD2AP CFL2 CLIP1 CLIP3 CNN2 CORO1A DBNL DNAI1 DPYSL2 EML2 EPB41L3 HOOK2 INA IQSEC3 KIF2A KLHL41 KNSTRN LMOD1 MAP7 MAST2 MYH11 MYH7 MYO15A MYO1A PCM1 PTPA RAB13 SHROOM3 SPECC1L STARD9 STRIP2 TMOD1 TPM1 TTC12 TUBA8 TUBE1 WASF1 WASF3
